Paper: PMC10762103 (part 1 of 2)
Source: Rummagene, which extracts columns of genes from supplementary tables. Genes are given as human symbols even where the study used another organism, and not in the table's order.

Column: 41598_2023_50443_MOESM4_ESM.xlsx-Sheet1-Gene; 41598_2023_50443_MOESM4_ESM.xlsx-Sheet1-HGNC_HGNC_ID; 41598_2023_50443_MOESM4_ESM.xlsx-Sheet1-HGNC_Ensembl_ID_supplied_by_Ensembl
Caption: in VAF in replicate A line compared to DMSO control were determined (Supplementary Table **5**)  Supplementary Table 5
Genes (8): AGBL1, RNF213, CHIA, HIVEP1, AP1AR, ALKBH8, RRP15, PTPRD

Column: 41598_2023_50443_MOESM4_ESM.xlsx-Sheet1-HGNC_Ensembl_Gene_ID
Caption: in VAF in replicate A line compared to DMSO control were determined (Supplementary Table **5**)  Supplementary Table 5
Genes (7): CHIA, HIVEP1, AP1AR, PTPRD, RRP15, AGBL1, ALKBH8

Column: 41598_2023_50443_MOESM2_ESM.xlsx-Sheet1-Gene
Caption: good enough so there was no need for further pre-processing. Reads were aligned to hg**3**  Supplementary Table 3
Genes (568): SLC39A12, RNFT2, SERPINA7, CCDC120, ASXL3, TMEM81, ARG1, PRAMEF18, SLC34A1, ETV3, JPH3, DRAXIN, PLXNA4, DZIP1L, LRRC4C, SLC39A10, TRIM64C, KRTAP4-16, PRAMEF13, SCNN1D, MUC5B, FBXO40, CACNA2D4, RERGL, SEPTIN5, NPIPB5, TMEM126A, DNAJA4, CCDC117, OR52E8, FLG, BCL9L, TRAF3IP2, CZIB, ZNF780B, TGM6, SGO2, TCEA3, JADE2, CCDC174, ARFGEF3, CHD6, RNPC3, TNRC18, TMPRSS7, SFTPD, IARS1, AGRN, C16orf96, HSPB1, AOC1, ARHGEF7, AUTS2, PGAP4, TRPC1, MMP9, MGAM2, PHYH, MAP7D1, DEMA1, CDH10, PAX8, DNHD1, PAWR, SLC7A3, PIGS, FRAS1, IGFN1, ADCY8, ABL1, ZNF407, ALDOC, UNC5B, SCN10A, BCL7A, OR2D2, PDPR, XYLT1, E2F1, NAV2, FAM133A, POU2AF1, ARMCX2, NLRP12, ARMCX5-GPRASP2, ASTN1, ZNF804A, PACRG, ZFP14, TAS2R60, RCOR2, RASGRP4, GTF2IRD2B, CDKL5, HUWE1, ACCSL, DDIAS, DNAH5, NUP205, FOXN4, LY75-CD302, RRP15, PTPRD, ENPP6, RNF212, DISP1, ZNF672, CBX6, ZKSCAN1, CASP8, CFAP157, ZNF282, OR10C1, CHRNE, WNT10A, BRAF, MUC16, KRT33A, WDR76, PTPN13, MAGEB3, TDRD15, ZNF48, GLOD5, CACTIN, WDR72, ZNF253, NSUN4, USP12, CYP2D6, TRIM24, CNTF, TNFSF10, CA11, LDAH, PTCHD4, MYO5B, NUTM2F, BRSK2, TCN1, ZNF541, CCNDBP1, KCNU1, FCHSD1, GATAD1, TP63, HSD17B12, EFCAB12, DRC11, CDC23, OR2A7, CEBPA, CPT1A, ITGBL1, IPO8, SIGLEC5, PER3, CHUK, KIAA1586, NPC1L1, TMEM266, ATP7B, LRRIQ4, SPEG, MINDY3, ARID3B, LRRC37A3, EPO, TKTL2, OR8B3, SALL4, KCNQ2, MALSU1, ENTR1, DCAF7, ZNF423, DLD, SFTPB, ZNG1F, CCDC141, KLF5, WEE1, OTOG, LRWD1, ADGRL3, RNF111, LRRK1, SPTLC3, ANHX, CEP164, NOBOX, SLC12A3, EPHB1, HEPHL1, ABCC6, ROBO3, PTPRM, ZNF763, NCKAP5, CAPN8, MEFV, RASSF7, MAP7D2, ARHGEF17, BRPF3, ABCA3, USP17L7, XKR4, NAE1, NBPF9, SPEN, PIK3CA, KIAA1549L, ATG2A, CSN3, CELF6, FBXL16, PCGF6, ZFHX3, APC, SIRPB1, PRAMEF12, ATF7IP2, OPRL1, FAM181A, VPS53, MCM7, FBP1, MTCH2, PARP12, COL5A1, RELN, DRC7, PGM2, GOLGA5, CHST13, TMEM8B, GRIK1, MVD, C2CD4A, MUS81, FANCI, BAG3, FOXP3, RIOX1, SACS, LILRA2, SANBR, LRRIQ3, SOX18, SHLD2, WRN, CYP11A1, KMT2C, LRTM3, TIPE3, DCHS1, CHST3, LPIN1, BMP3, CA5A, SLFN11, BOLL, RGS3, ZFP36L2, NPHP4, LILRB3, KDM1B, CALN1, ELK3, WHAMM, TSNAXIP1, CHIA, SORD, GAGE10, TYW1B, KRT7, CHD9, OR6N2, TXNRD2, TSLIG3A, GSE1, ARHGEF6, EPHA2, PROM2, KRT5, MXRA8, ERAP2, SYF2, LRIT2, TRIM41, USH2A, CCDC187, SAMD11, OR5K4, EYS, JMJD7-PLA2G4B, FASTKD5, KRT34, OOSP2, ZFYVE9, SPTY2D1, IRS2, MUC22, FAM184B, MINAR1, COG1, CFAP57, DYRK3, ZNF304, MUC5AC, PRB2, RAI2, BCDIN3D, NRAS, ZNF433, SYPL1, SH3TC1, FOXR2, SBF2, MYO15B, ANKRD30B, PGPEP1L, SPG11, GLB1L, AMY1C, RIC3, DNAH17, FHOD1, UFC1, ZBED8, DUOXA1, DMD, CFHR4, OR9Q1, WDR17, PXK, MORC1, TG, SLC26A9, IGSF9, ZNF546, CEP68, EPHA8, PPFIA2, LENG8, BLTP3A, GHR, SKIC2, GOLGA8S, NAT10, TTN, DCXR, MUC12, RGSL1, OR1S1, TFCP2, OBSCN, RELT, CYP1A1, CNNM1, DMXL1, ARHGAP4, CEP170, BAZ2A, APOA4, IRX3, PRKRA, CDH23, RNF213, VSIG4, FAM25C, LCOR, ACAN, HTR3E, TSPAN4, NRG1, FYB2, LHX9, HAO1, OLFML1, ALCAM, TNXB, CD36, FBN1, GABRR2, ALKBH8, DOCK4, MAMDC4, DENND4A, UPK1B, ANKRD34C, TP53, GJA10, PEX12, RUSC1, LURAP1L, RASSF10, PCDH12, DDO, ANKRD44, ALMS1, COL6A6, GPR158, EN1, MXRA5, BEND5, CEP295, EXD3, DEAF1, POLQ, KIF26B, CD200R1, TEX11, GABRG3, PDXDC1, GPC1, RGS19, MTUS2, MICA, HAP1, CTDSPL, THSD4, GALNT12, NKD2, ACACB, LUZP2, FLT3, OR10A4, TXLNB, CLPX, ESPN, H2BC26, PCDHA7, ARHGEF28, GPR25, MYH6, GOLGA6L10, TASL, PHACTR4, ATP8A2, DNAAF2, BRD3, RD3, RABEPK, ELAPOR2, FSD2, SEMA7A, PDZD2, TRPC4, HLA-DOB, OR8G5, FYCO1, TLL1, TRAPPC9, ALX1, RHO, KCNC3, MYO1E, IGSF1, EXTL3, FGF4, FOXC2, TARS3, C2orf92, EXOSC10, KEL, UBN2, TAF6, HIVEP1, CCDC172, HSPA9, AP1AR, USP42, ITIH3, LILRA6, LRRC56, ATP1A2, PIEZO1, CRB2, MCF2L, STRC, GTPBP4, ABCA8, PRDM16, LGR4, PDE1B, TOB1, TMEM132E, ZNF404, GPR88, ANO1, ETV6, ERI2, NEB, C4orf50, RBMXL3, ASIC4, ABCG4, TRIM64B, EPPK1, TICRR, BFSP2, FSTL4, AMOTL1, DENND2B, RBPMS2, GPR37L1, SLC26A4, FGA, MTCL2, CRYBG3, IRX4, HEPH, MYOD1, PRAMEF9, ITGA7, CCL3L1, RBM7, HS3ST3A1, EPCAM, TBC1D3B, C19orf18, PHYKPL, OR6B2, OR2T3, PCDHB4, C1orf35, PDK1, PKLR, FCRL4, MEF2C, TNN, KIF1B, COL4A1, CAMTA1, CHSY1, FCER1A, AGBL1, TNS1, TACR3, SDK1, GGT7, MAML2, OR13C9, PCDH10, WDR87, FRRS1L, RNF223, CFAP46, HOXD10, TFAP4, DENND2D, ADAMTS18, FCAR, CYB5R4, CFAP70, BDP1, SPON2, DSE, CDC42BPB, INSL6, ZNF595, MTTP, OR52E5, SLC13A1, NHS, ITPR2

Column: 41598_2023_50443_MOESM2_ESM.xlsx-Sheet1-CGC_Translocation_Partner; 41598_2023_50443_MOESM3_ESM.xlsx-Sheet1-CGC_Translocation_Partner
Caption: good enough so there was no need for further pre-processing. Reads were aligned to hg**3**  Supplementary Table 3
Genes (7): RET, WWTR1, PPARG, NUTM1, BCL6, MECOM, MYC

Column: 41598_2023_50443_MOESM2_ESM.xlsx-Sheet1-HGNC_HGNC_ID
Caption: good enough so there was no need for further pre-processing. Reads were aligned to hg**3**  Supplementary Table 3
Genes (558): WDR87, KCNU1, FANCI, KRT7, ARID3B, C16orf96, OR52E8, MEF2C, ARG1, DEMA1, CAMTA1, PHYH, CSN3, CCDC174, NAT10, SPEG, ETV6, LCOR, DRAXIN, SEMA7A, EXD3, EN1, ZNF804A, SDK1, HAO1, ANKRD34C, ACCSL, TXLNB, FBP1, HTR3E, NOBOX, ZFHX3, NPHP4, PXK, HLA-DOB, OR5K4, VPS53, CFAP57, CCDC117, GPR37L1, MAP7D1, ITGBL1, TRIM24, DZIP1L, DOCK4, FBXO40, GJA10, DSE, IRX3, OR10C1, BRAF, RBM7, CCDC187, DMD, BAZ2A, TMPRSS7, WDR17, PRAMEF12, FGA, MCF2L, POLQ, PRKRA, FAM25C, ESPN, GGT7, OR9Q1, FLG, EPHB1, OR2A7, GAGE10, SYF2, DYRK3, ARHGEF7, EPO, FSTL4, EXOSC10, FSD2, PDK1, GLOD5, ZNF780B, CHST3, DNAH17, CFHR4, LRRIQ3, CACTIN, GPR25, SOX18, IRX4, SLC26A9, KIAA1586, CFAP46, FBN1, LGR4, TCEA3, THSD4, RASSF10, KEL, TBC1D3B, ZNF546, WEE1, FOXP3, TNXB, CEP164, HIVEP1, PTPRM, GABRG3, ATG2A, OR2T3, MYH6, RD3, BOLL, RBMXL3, BLTP3A, NRAS, ABCA3, CEP170, GRIK1, CASP8, RNF212, GPR158, AMY1C, NRG1, TRIM64B, BCL9L, ARMCX2, MTCH2, CYP1A1, ATF7IP2, FRAS1, PRAMEF9, FBXL16, CCDC120, C1orf35, SPTY2D1, GPR88, TRPC4, FCHSD1, COL4A1, TIPE3, ZNF672, LUZP2, DRC11, OR13C9, WNT10A, MMP9, CYP11A1, ZFP36L2, FGF4, HEPHL1, PKLR, STRC, OR2D2, RAI2, AGBL1, TNN, ZNG1F, GOLGA5, LILRB3, ANO1, KCNC3, OR52E5, TLL1, CCDC141, TRAPPC9, SLC12A3, SAMD11, LRIT2, RASSF7, MINDY3, COG1, EFCAB12, RNF223, OTOG, ASIC4, SYPL1, DNAJA4, CD200R1, CA11, DENND2D, DNHD1, RASGRP4, TMEM132E, AGRN, NLRP12, ADAMTS18, CHD9, PGM2, JPH3, DRC7, ITGA7, MYO5B, CFAP157, MUC22, ZNF541, GSE1, BFSP2, ATP8A2, CRYBG3, NSUN4, MUC5AC, HEPH, SLFN11, FOXR2, ZFP14, AUTS2, TKTL2, RCOR2, C4orf50, EPHA2, PIK3CA, CFAP70, CDC23, ERAP2, TSNAXIP1, TASL, MAGEB3, NEB, FYCO1, BRSK2, CHST13, PCDH10, KLF5, ALCAM, DCXR, SBF2, FOXC2, PDE1B, DDIAS, MXRA5, SCNN1D, TMEM266, HSPA9, MAP7D2, TTN, RGS19, PIEZO1, GLB1L, SPTLC3, XKR4, DCAF7, RUSC1, CA5A, LILRA2, AMOTL1, FAM133A, EYS, USP12, SORD, UFC1, RELN, MVD, LRTM3, CNTF, CBX6, RGS3, SGO2, ANHX, FAM184B, PER3, BCL7A, GTPBP4, CELF6, ABCG4, TNS1, ADGRL3, NUP205, LRRIQ4, POU2AF1, DNAAF2, MUS81, PHYKPL, MALSU1, USH2A, CEP68, NPC1L1, KRT33A, EPHA8, FCER1A, BDP1, NAE1, HOXD10, PTCHD4, MTUS2, ZNF763, RIOX1, ZFYVE9, KRTAP4-16, ARHGAP4, TP53, SLC13A1, CAPN8, SH3TC1, TMEM126A, LY75-CD302, ZKSCAN1, EXTL3, CHD6, CEP295, KIAA1549L, SPON2, LPIN1, RIC3, PHACTR4, IGFN1, TEX11, XYLT1, ARHGEF28, ZNF423, FOXN4, RNFT2, WRN, PIGS, FASTKD5, PCGF6, CD36, HUWE1, KDM1B, CLPX, CHSY1, ACAN, TDRD15, TRAF3IP2, OR10A4, HS3ST3A1, ATP1A2, CACNA2D4, MUC5B, TAF6, DMXL1, CALN1, ARHGEF17, CDH10, WDR72, PRAMEF13, GABRR2, ENPP6, PCDHA7, DDO, PPFIA2, SPG11, CDH23, ZNF404, HSPB1, CDC42BPB, LHX9, CHRNE, RNF111, PGPEP1L, UNC5B, PROM2, TACR3, SERPINA7, NUTM2F, CNNM1, IPO8, MYO1E, NCKAP5, PCDH12, BEND5, ANKRD30B, SLC39A12, TXNRD2, TICRR, ATP7B, ITIH3, TMEM8B, BAG3, TYW1B, TRIM64C, TRIM41, RHO, OR8B3, PLXNA4, CYB5R4, PEX12, CPT1A, GOLGA6L10, IGSF1, PRAMEF18, CDKL5, PARP12, CHUK, FLT3, GTF2IRD2B, GATAD1, AP1AR, DLD, ELAPOR2, VSIG4, ALKBH8, CTDSPL, GALNT12, RBPMS2, PRDM16, INSL6, SLC26A4, TNFSF10, APOA4, KMT2C, RELT, MTTP, CCDC172, CYP2D6, OR6N2, PTPRD, USP42, ALX1, CEBPA, LDAH, ZNF407, FYB2, MYOD1, LRWD1, KCNQ2, ACACB, OR8G5, LRRC56, PDXDC1, PDPR, ARFGEF3, LRRK1, SLC39A10, ZNF433, HSD17B12, SANBR, ITPR2, MICA, BRD3, ZNF304, PACRG, MCM7, GHR, C2orf92, ARHGEF6, DUOXA1, SKIC2, OBSCN, TAS2R60, LRRC4C, WHAMM, ERI2, EPPK1, UPK1B, MTCL2, COL6A6, KIF1B, KRT5, GPC1, AOC1, ABL1, TMEM81, LURAP1L, ZNF253, APC, TSLIG3A, TSPAN4, HAP1, TP63, TG, FCAR, KIF26B, LRRC37A3, MXRA8, IRS2, USP17L7, TRPC1, NAV2, CCL3L1, ROBO3, MUC16, RGSL1, FHOD1, OR6B2, TNRC18, SLC7A3, IGSF9, MGAM2, ABCC6, ADCY8, CRB2, OOSP2, DISP1, WDR76, BCDIN3D, DEAF1, MEFV, ASTN1, SACS, SFTPD, OR1S1, E2F1, SFTPB, RNF213, JADE2, SLC34A1, ABCA8, ASXL3, ZNF595, RABEPK, OLFML1, ELK3, MAML2, BRPF3, MORC1, ALDOC, DENND4A, ANKRD44, PRB2, LILRA6, ARMCX5-GPRASP2, BMP3, PTPN13, TFCP2, SPEN, MYO15B, PDZD2, C19orf18, RRP15, SIGLEC5, ALMS1, MUC12, PCDHB4, KRT34, CCNDBP1, PAWR, SALL4, NHS, C2CD4A, FRRS1L, TFAP4, SCN10A, DNAH5, FAM181A, GOLGA8S, CHIA, EPCAM, ZBED8, TCN1, NKD2, COL5A1, PAX8, TOB1, NBPF9, FCRL4, UBN2, ZNF48, NPIPB5, JMJD7-PLA2G4B, SIRPB1, ETV3, RERGL, TGM6, RNPC3, DCHS1, OPRL1, LENG8, MAMDC4, ZNF282

Column: 41598_2023_50443_MOESM2_ESM.xlsx-Sheet1-HGNC_Previous_Symbols
Caption: good enough so there was no need for further pre-processing. Reads were aligned to hg**3**  Supplementary Table 3
Genes (158): CFAP57, CFAP157, DNAAF2, SFTPB, CDKL5, DSE, E2F1, SYF2, EPHA8, ZFHX3, CACTIN, SERPINA7, WHAMM, MTUS2, BEND5, RIOX1, ZNF546, KCNC3, CA5A, DMD, ZFYVE9, HIVEP1, KMT2C, ERI2, SGO2, DRC11, CFHR4, SKIC2, ARHGEF6, PTPRM, LURAP1L, CHUK, MALSU1, RD3, ABCA3, DENND4A, FOXP3, DCAF7, ZNF253, TRIM24, LCOR, EXOSC10, EFCAB12, NUP205, CCDC174, TBC1D3I, FAM181A, PARP12, TGM6, RBMXL3, CELF6, CTDSPL, MMP9, DDIAS, CEP68, IPO8, C2CD4A, TXLNB, GOLGA6L10, JPH3, BRF2, ASTN1, PIEZO1, LILRA6, ROBO3, KLF5, ATP1A2, MCM2, CCDC172, ADAMTS18, FRRS1L, PCGF6, EPHB1, EPHA2, PDZD2, KRT5, TMEM8B, PHYKPL, LRTM3, USP12, LDAH, PDE1B, C2orf92, JADE2, KRT34, USH2A, FANCI, AGRN, ESPN, FSD2, SBF2, FCER1A, STRC, LGR4, SPEG, RGSL1, ZNF780B, ZNF804A, RHO, CEP295, CYB5R4, OR10A4, CEP170, CFAP70, GRIK1, OR6B2, LRIT2, SLC26A4, PCDHA7, CNNM1, ZNF48, ADCY3, HAO1, NLRP12, TMEM266, ZBED8, RELT, LRRIQ3, TSPAN4, DRAXIN, ASIC4, MORC1, UPK1B, FBXL16, RRP15, SPG11, CEBPA, RASSF7, DNAH17, PTCHD4, BCL7A, TAF6, CYP11A1, SFTPD, TOB1, RNFT2, NAE1, CSN3, ATP7B, ADGRL3, FYB2, MYOD1, CD200R1, FOXC2, OR2D2, COG1, GSE1, HSPA9, ASXL3, ZNG1F, OR10C1, TICRR, TTN, SYPL1, MUC12, AP1AR, NUTM2F, BLTP3A

Column: 41598_2023_50443_MOESM2_ESM.xlsx-Sheet1-HGNC_Ensembl_Gene_ID
Caption: good enough so there was no need for further pre-processing. Reads were aligned to hg**3**  Supplementary Table 3
Genes (531): MYO15B, PRAMEF12, MAP7D2, RBPMS2, SPEG, SYF2, ZNF407, PGPEP1L, ATP7B, KCNQ2, HSD17B12, DISP1, SDK1, SLC26A9, TLL1, IRS2, OTOG, DOCK4, OR10C1, GAGE10, SCN10A, CNNM1, CELF6, SLFN11, ADCY8, ZNF253, SORD, NUTM2F, GJA10, TASL, ARHGEF28, ATP1A2, TCN1, MAMDC4, EN1, NPIPB5, KRT7, HAO1, PKLR, DNAH17, SBF2, PHYKPL, DNAH5, FHOD1, LY75-CD302, ADAMTS18, ZFHX3, RASSF7, CYP1A1, FRAS1, AUTS2, LILRA6, CFAP157, SPTLC3, CDH23, JPH3, GLB1L, NAT10, RRP15, LPIN1, CA5A, IPO8, NSUN4, SPON2, GABRR2, MVD, WDR87, HAP1, IGSF1, NPHP4, CEP170, MUC5AC, VPS53, FGF4, SPEN, FSTL4, RNF223, EPHA8, GOLGA6L10, TRPC4, ITIH3, KIAA1586, SCNN1D, TNRC18, AP1AR, CEBPA, TTN, BRAF, BRPF3, DMXL1, APOA4, EPHA2, E2F1, FCRL4, RIC3, CCDC187, CASP8, PCDH12, TYW1B, TP53, NUP205, DRC7, CD200R1, DZIP1L, ATF7IP2, CHUK, EXTL3, ZNF541, LDAH, BAG3, PTPN13, TMEM81, EFCAB12, PAWR, NBPF9, CHD6, CACNA2D4, FYCO1, CAMTA1, ARHGEF17, PARP12, C19orf18, TMEM8B, KIAA1549L, MEFV, ZNF672, ACACB, MUC12, ALMS1, ITPR2, SALL4, OR1S1, SEMA7A, KDM1B, OPRL1, OLFML1, AGBL1, SFTPB, USP17L7, ASTN1, OR52E5, CYP11A1, ABCC6, OR13C9, PIK3CA, MYO1E, BCL7A, ERI2, WDR76, MALSU1, DYRK3, HEPHL1, FBXO40, CCDC141, MTUS2, FAM181A, CFAP57, ARHGEF7, PHYH, GPR25, DDO, ELAPOR2, HLA-DOB, GTPBP4, DRC11, CHST3, RNFT2, OR5K4, ACCSL, TNXB, OR6B2, TRAF3IP2, TXLNB, PCDHB4, ZNF423, UNC5B, EPCAM, MXRA8, VSIG4, ZNG1F, RGS3, ZFP36L2, DMD, GABRG3, RNF111, PACRG, TGM6, ESPN, USP42, ZBED8, FANCI, COL4A1, FGA, COL6A6, KIF1B, LRIT2, OR52E8, AOC1, SLC39A10, TAF6, PTPRM, TRIM64B, CCDC117, XYLT1, MTTP, LRRIQ3, DEAF1, CA11, RHO, FCAR, ARID3B, C1orf35, HEPH, CBX6, CCDC120, ZKSCAN1, PIGS, MAP7D1, CCNDBP1, RBMXL3, IRX4, MYOD1, PRAMEF9, PEX12, ARG1, BMP3, TDRD15, WDR72, GRIK1, TSLIG3A, PRAMEF18, CD36, SOX18, CAPN8, TEX11, LUZP2, POLQ, FCER1A, SKIC2, OR2A7, CNTF, PRAMEF13, EXOSC10, MUC22, GALNT12, AGRN, ZNF780B, ETV6, USP12, CPT1A, FOXN4, HTR3E, TRAPPC9, KMT2C, SANBR, ENPP6, KRT34, CACTIN, RNF212, MORC1, TFAP4, RERGL, TSNAXIP1, TXNRD2, CEP295, CFHR4, PGM2, ADGRL3, SIRPB1, FBXL16, DDIAS, WNT10A, MEF2C, PTPRD, GOLGA5, RUSC1, TKTL2, RGSL1, BEND5, TG, WEE1, PDZD2, HS3ST3A1, BDP1, ZNF48, DRAXIN, ASXL3, CSN3, PCDHA7, FAM25C, LURAP1L, CDKL5, TNN, NPC1L1, GOLGA8S, RGS19, AMY1C, NCKAP5, CDH10, OOSP2, LRRIQ4, ARMCX2, LGR4, TRPC1, NEB, KCNC3, CEP68, ANKRD44, SAMD11, CDC42BPB, TBC1D3B, KEL, CYP2D6, TSPAN4, GHR, SPTY2D1, TMEM132E, OR6N2, UFC1, UPK1B, ATG2A, CDC23, OR8G5, FCHSD1, SGO2, NOBOX, GGT7, FOXP3, FOXC2, GTF2IRD2B, ABCG4, MINDY3, RASSF10, TMEM266, C2orf92, ALX1, RIOX1, ZNF282, MAML2, FAM133A, CFAP46, PROM2, TOB1, LRRC37A3, WRN, SLC39A12, PIEZO1, SERPINA7, RAI2, WDR17, NAE1, SLC26A4, MXRA5, JMJD7-PLA2G4B, HUWE1, BAZ2A, GPR37L1, PRB2, MYH6, LRRK1, DENND2D, DNHD1, DNAJA4, OR2D2, EPHB1, TACR3, TMEM126A, GATAD1, EPO, ABCA3, ROBO3, KCNU1, ASIC4, C4orf50, XKR4, SLC7A3, BLTP3A, TMPRSS7, FRRS1L, NAV2, ZNF595, DSE, TCEA3, FLG, PPFIA2, BOLL, ATP8A2, ARHGAP4, RNPC3, TP63, RCOR2, CHRNE, ZNF763, BRD3, TNFSF10, MTCH2, ARFGEF3, AMOTL1, PDXDC1, PLXNA4, ANO1, RD3, GPR88, ANHX, GLOD5, MYO5B, APC, FASTKD5, CLPX, KRT5, CEP164, PDE1B, PHACTR4, OR10A4, GPC1, BFSP2, KRTAP4-16, DUOXA1, SLC12A3, CRYBG3, HIVEP1, DLD, LRTM3, CYB5R4, LILRB3, SYPL1, PDK1, MTCL2, MAGEB3, MCM7, ITGA7, TAS2R60, CHST13, CTDSPL, NRAS, ARHGEF6, PDPR, C16orf96, PAX8, ABL1, ABCA8, ACAN, MCF2L, HSPA9, TRIM64C, MMP9, EYS, HOXD10, OR2T3, FOXR2, WHAMM, DNAAF2, CHIA, SFTPD, ZFYVE9, PTCHD4, RBM7, SLC13A1, ERAP2, OBSCN, LRRC56, ZNF804A, TRIM41, LCOR, ETV3, TFCP2, NLRP12, KIF26B, SACS, CALN1, ELK3, THSD4, ALKBH8, IGFN1, NRG1, GSE1, KLF5, TICRR, TNS1, JADE2, LILRA2, BRSK2, ANKRD30B, RABEPK, LHX9, FLT3, ANKRD34C, KRT33A, IRX3, SPG11, ALDOC, IGSF9, FAM184B, UBN2, COL5A1, INSL6, ZNF433, PRKRA, STRC, PRDM16, PCDH10, PXK, GPR158, CHSY1, FBP1, DEMA1, NKD2, ITGBL1, TRIM24, SH3TC1, MGAM2, HSPB1, EPPK1, BCDIN3D, ALCAM, USH2A, MICA, PCGF6, CRB2, CCDC174, DCHS1, FYB2, LENG8, SLC34A1, NHS, CFAP70, RELN, LRWD1, CCDC172, EXD3, PER3

Column: 41598_2023_50443_MOESM2_ESM.xlsx-Sheet1-HGNC_Ensembl_ID_supplied_by_Ensembl
Caption: good enough so there was no need for further pre-processing. Reads were aligned to hg**3**  Supplementary Table 3
Genes (555): NLRP12, FASTKD5, TCN1, ZNF541, ANKRD44, FCRL4, PAWR, EYS, CFAP46, GGT7, ASTN1, RUSC1, TRIM64B, GLB1L, TRPC1, NAE1, SPEG, RHO, SPEN, TSPAN4, PXK, AOC1, CYP1A1, WDR87, CCDC187, RNF111, GLOD5, GTPBP4, OR2A7, ZKSCAN1, VPS53, WHAMM, BCL9L, FAM133A, ESPN, CBX6, CEP164, DRC7, LRRK1, TNXB, HLA-DOB, DEAF1, IGSF1, KRT7, CDH23, TIPE3, BCDIN3D, OR8G5, DNAH17, PDZD2, FBP1, MTCL2, TMEM81, MUS81, CALN1, TYW1B, GABRR2, WDR17, BOLL, RGS19, HUWE1, TKTL2, TNFSF10, LY75-CD302, PTPRD, DNAAF2, PDE1B, LURAP1L, ZNF48, FCHSD1, PLXNA4, TRPC4, EPO, DEMA1, EXD3, CA5A, FANCI, PHYKPL, ARG1, OR52E8, SIRPB1, ADAMTS18, BRD3, SACS, LUZP2, AMOTL1, OR5K4, CEP170, TRAF3IP2, FAM184B, TXNRD2, CACNA2D4, JPH3, NKD2, ZNF804A, ELAPOR2, GPR88, MCF2L, EPHB1, TMEM8B, TXLNB, UBN2, FSTL4, AUTS2, PHACTR4, THSD4, NHS, CEP295, ZFP14, CHRNE, NEB, KRTAP4-16, CDC23, ABCG4, INSL6, XYLT1, ANHX, TASL, SLC39A12, HSD17B12, SCNN1D, RGS3, MAML2, HSPB1, MMP9, NPC1L1, C2CD4A, PCGF6, FHOD1, GHR, FAM181A, MORC1, ALCAM, TRIM41, OR8B3, PIGS, TMEM266, ALDOC, EPHA2, DCHS1, RASGRP4, COL4A1, LDAH, SFTPB, SDK1, MCM7, PKLR, ZNF282, ELK3, PARP12, MUC12, DSE, WDR72, GSE1, FBN1, VSIG4, TFCP2, GOLGA8S, CHD6, KRT34, PRB2, BRAF, TP63, USP17L7, ARHGEF17, MVD, GPR158, TDRD15, SPTY2D1, TP53, XKR4, CNNM1, FBXL16, ZBED8, SYPL1, NPHP4, PRAMEF18, FCAR, SLC12A3, OTOG, SGO2, ZNF763, FYB2, TRAPPC9, DNHD1, LRRIQ4, SKIC2, CRYBG3, DRAXIN, CFAP70, FSD2, TSLIG3A, GPR37L1, FOXP3, NUP205, RASSF7, POLQ, ARHGEF28, ALX1, NBPF9, TMEM126A, KEL, CNTF, LRWD1, KIF26B, SLFN11, ACACB, DMD, GABRG3, PACRG, CFAP157, MAP7D2, EFCAB12, OR10A4, PHYH, IRS2, EN1, C16orf96, SLC39A10, NRAS, RASSF10, PRAMEF9, LRRC37A3, FLT3, SCN10A, APOA4, ASXL3, DMXL1, KCNQ2, FOXR2, MYH6, SOX18, ATG2A, RGSL1, CHIA, ABCA8, TOB1, TNRC18, ZNF423, TACR3, MUC16, PDXDC1, HS3ST3A1, CAPN8, CDKL5, FRAS1, LCOR, BLTP3A, DDO, ABCC6, ETV3, KLF5, PCDH10, CHST13, RABEPK, IGSF9, ERAP2, ITIH3, ANKRD30B, RRP15, HOXD10, PPFIA2, ZFP36L2, BAZ2A, EPHA8, HAP1, SORD, SAMD11, OR13C9, ACCSL, CDH10, PTPN13, DLD, LRIT2, TICRR, CCDC172, PCDH12, ENPP6, RNF212, ATP8A2, MAGEB3, LGR4, MXRA5, DYRK3, E2F1, STRC, RNF213, TEX11, ZNF595, TTN, MUC22, DNAJA4, MALSU1, PDK1, PTPRM, TAF6, LILRA6, HAO1, SH3TC1, POU2AF1, OR10C1, PCDHA7, CD36, CA11, APC, FYCO1, OR2D2, CACTIN, CLPX, EXTL3, ANKRD34C, RBPMS2, HEPH, LRRC4C, GOLGA6L10, TLL1, MAMDC4, ZNF672, CFAP57, KCNU1, CHST3, SBF2, ANO1, ARHGEF7, TMEM132E, GATAD1, UFC1, CYB5R4, ERI2, RD3, WRN, HIVEP1, CHSY1, NAT10, CEBPA, SLC26A9, BEND5, DZIP1L, CPT1A, ZFYVE9, LENG8, SPG11, PIEZO1, ITGA7, KRT5, ITPR2, OBSCN, HTR3E, SYF2, BMP3, AMY1C, ARMCX2, DUOXA1, MYO15B, AP1AR, SERPINA7, WNT10A, FGF4, PER3, MINDY3, RNPC3, KRT33A, RBM7, BFSP2, EPCAM, GPR25, ABCA3, CTDSPL, OR2T3, ATP1A2, IGFN1, BAG3, BCL7A, GAGE10, LILRB3, USH2A, CYP11A1, IRX4, ZNF407, MUC5B, HEPHL1, TNN, COL5A1, CRB2, OLFML1, CD200R1, ZNF780B, AGBL1, FLG, TRIM24, AGRN, RCOR2, DCXR, CCNDBP1, TCEA3, CYP2D6, ZNF433, GJA10, RNFT2, ZNF253, PRAMEF13, GALNT12, GOLGA5, HSPA9, NOBOX, USP12, ADCY8, KIAA1549L, OPRL1, NUTM2F, CCDC174, MICA, MYO1E, ATF7IP2, TGM6, DENND4A, CHD9, C4orf50, ARFGEF3, RNF223, DNAH5, LHX9, EXOSC10, FCER1A, MTUS2, PDPR, KDM1B, MEFV, SLC13A1, DRC11, LILRA2, RELT, MXRA8, WDR76, TMPRSS7, KMT2C, FGA, CELF6, MYOD1, C2orf92, RIOX1, COL6A6, ALMS1, SLC7A3, PTCHD4, CFHR4, PEX12, SPTLC3, MGAM2, RIC3, FBXO40, TNS1, UNC5B, DISP1, GTF2IRD2B, OR6N2, DOCK4, ZNG1F, MAP7D1, OR6B2, OR1S1, TAS2R60, LPIN1, DDIAS, TBC1D3B, SANBR, KIF1B, DCAF7, NPIPB5, CDC42BPB, TSNAXIP1, BRSK2, LRRC56, FRRS1L, CAMTA1, IPO8, PGM2, LRTM3, ZNF546, SEMA7A, UPK1B, MTTP, C19orf18, GPC1, FAM25C, JMJD7-PLA2G4B, PRAMEF12, ATP7B, ARHGAP4, PCDHB4, OR52E5, PRDM16, ALKBH8, WEE1, NSUN4, FOXN4, SLC34A1, ZFHX3, IRX3, ROBO3, ACAN, SLC26A4, PROM2, ZNF404, BRPF3, ARHGEF6, CCDC141, ABL1, KIAA1586, EPPK1, TFAP4, MEF2C, ASIC4, NAV2, RBMXL3, PIK3CA, CCDC120, FOXC2, C1orf35, CCDC117, JADE2, CEP68, BDP1, PGPEP1L, TG, PAX8, PRKRA, SFTPD, ITGBL1, NRG1, RERGL, RELN, MYO5B, LRRIQ3, TRIM64C, SALL4, CASP8, SPON2, OOSP2, MUC5AC, USP42, CHUK, DENND2D, RAI2, ARID3B, MTCH2, CSN3, COG1, GRIK1, ADGRL3, OR9Q1, KCNC3, NCKAP5, ETV6, ZNF304
